Paper: PMC3117229
Gene lists read by software from the paper's tables and supplementary files (Rummagene). Names were converted to human gene symbols, whatever the organism studied; row order is not kept.

Column: v1.xml-Table_2-Full_data_n_271; v1.xml-Table_3-Full_data_n_271
Genes (6): ESR1 IL10 IL4 IL6 ITGB3 TNF
